Gene lists read by software from the paper's tables and supplementary files (Rummagene). Names were converted to human gene symbols, whatever the organism studied; row order is not kept.

Genes (7): CISH CX3CL1 ICAM1 KHSRP SNAP23 SOCS4 TLR4
Column: v1.xml-Table_1-Targets

Paper: PMC4327859
